Paper: PMC10661830
Source: Rummagene, which extracts columns of genes from supplementary tables. Genes are given as human symbols even where the study used another organism, and not in the table's order.

Column: MCO2-4-e432-s001.docx-1-Gene_name; MCO2-4-e432-s003.xlsx-Primers-Gene_name
Caption: suggested successful infections and diseases caused by the Proto virus or its variants (Figures **S1A and B**)  Supporting Information  Click here for additional data file
Genes (25): IFI6 SAMD4A RIGI ISG15 IFI44 OAS1 RSAD2 MX1 XAF1 OAS2 EPSTI1 IRF7 DDX60 OASL IFIT3 IFI27 IFI44L HERC5 DHX58 MX2 IFIT1 IFIT2 OAS3 EIF2AK2 GAPDH
